Source: Rummagene, which extracts columns of genes from supplementary tables. Genes are given as human symbols even where the study used another organism, and not in the table's order.

Genes (92): BAZ2B ZNF584 ZNF790 SOX9 ZNF778 SOX12 ADNP FOXA2 KLF3 CEBPA MTA1 NFYC ZNF544 ELF3 MAFG CREB3L4 ZNF181 ZNF561 TEAD2 ZNF205 TOX ZNF142 ZBTB37 ZNF582 SIX5 HOXA1 SOX8 ZFHX2 ZBED3 RARA ZFP14 GATAD1 ZNF730 ZSCAN16 ZNF436 ZNF606 ZNF880 FOXJ1 ZNF143 KDM5B ZNF667 GLI4 ZBTB11 NFATC3 CAMTA2 NFE2L3 CAMTA1 HOXA2 ZNF497 ZSCAN2 ZNF254 MZF1 ARID2 PATZ1 RFX5 ZNF594 THAP7 HNF1A ZNF276 PRDM16 YY1 ZNF529 GATA4 ZKSCAN2 ZNF296 FOXN3 UBTF THAP9 ZNF232 FOXP4 ZNF710 SNAI3 NR2C2 GATA6 ZFHX3 ZNF407 VEZF1 ZNF91 ARID4A NR2F1 ARNT2 ZNF41 ZNF793 ZBTB46 RFX3 GMEB2 ZSCAN22 ZNF696 MNX1 ZNF337 SMARCE1 ZBTB10
Column: elife-58659-fig1-data1.xlsx-S1B-proximal_TF
Caption: = 871; 37.3% a single developmental intermediate of pancreatic lineage progression (Figure 1B and **Figure 1—source data 1A**)  Identification, regulation, and characterization of lncRNAs during pancreatic differentiation.(A) Gene expression during pancreatic differentiation (RPKM). (B) lncRNA-proximal TFs, by cluster in correlation heatmap (Figure 1—figure supplement 1C). (C) GO enrichment and KEGG pathway analysis for each cluster in the correlation heatmap (Figure 1—figure supplement 1D)

Genes (10): GATA6 INS GSC TBP FOXA2 CER1 CXCR4 TUNAR SOX17 EOMES
Column: elife-58659-fig4-data2.xlsx-S4-2C-gene
Caption: six pCR2.1 clones were Sanger sequenced. Oligonucleotide sequences for sgRNA cloning are provided in **Figure 4—source data 2A**  List of oligonucleotides and synthetic gene fragments used in this study.(A) sgRNA oligonucleotides used for cloning into PX458/Px459. (B) Genotyping and sequencing primers for KO validation. (C) qRT-PCR primers. (D) Cloning primers (translation reporter constructs and lentiviral LINC00261 overexpression plasmids). (E) Synthetic gene fragments. (F) Custom LINC00261 Stellaris RNA FISH probe set

Paper: PMC7423336
